Paper: PMC4273645
Source: Rummagene, which extracts columns of genes from supplementary tables. Genes are given as human symbols even where the study used another organism, and not in the table's order.

Column: v1.xml-Table_1-Variable_expression
Genes (11): MME, KIT, PTPRC, ANPEP, CD33, CD19, CD99, NCAM1, CD5, CD34, CD2
